Source: Rummagene, which extracts columns of genes from supplementary tables. Genes are given as human symbols even where the study used another organism, and not in the table's order.

Genes (141): CDK1, AQP5, SFTPD, RRM2, TNS1, CRTAC1, SLC44A4, IL37, C7, DES, BIRC5, NFIX, TPPP3, C1orf116, KCNQ1, CYP2B6, CREB3L1, S100A9, ST6GALNAC1, SELENBP1, SCTR, MMP28, CLDN2, GALNT5, PAEP, RACGAP1, SACK1A, GGTLC1, SLC22A3, FOLR1, TPX2, LGALS4, S100A8, APOD, MS4A15, MFAP4, FOXA2, BARX1, NUF2, CPS1, CRLF1, ADH1C, PGC, RNASE1, HMMR, ATP13A4, MMP12, VSIG2, WIF1, CTSE, CDKN3, UBE2C, HMGB3, B3GNT8, CYP4X1, NAPSA, PTTG1, PIGR, TFF3, S100P, UPK3B, CLDN18, DMBT1, NTS, ROS1, SULT1C2, SCNN1B, MAD2L1, CCNB1, VSIG1, CPAMD8, PFN2, RAP1GAP, ADH1B, CLIC6, ELN, DLGAP5, AZGP1, KRT6A, ERN2, SFTPB, FGB, AGER, DUOX1, COL17A1, CCNB2, CKS1B, AQP4, TOP2A, CKS2, CRYM, SCGB3A2, MYH11, INMT, UCHL1, HHLA2, CCNA2, CXCL17, IRX2, SHISA3, TCN1, MMP1, TMPRSS2, SUSD2, SFTPC, C16orf89, TMEM59L, CACNA2D2, MARCO, GSTA1, SCGB3A1, WFDC2, ANLN, CDC20, BPIFB1, CYP24A1, ELAPOR1, GGH, UBE2T, SACK1E, PEBP4, PSAT1, GGT6, AQP1, SLC22A31, AGR3, PMAIP1, MTHFD2, CYP4B1, GDF15, FCGBP, SCGB1A1, ALPL, CTSH, CLU, NEK2, PBK, COL4A3, CX3CL1, CAPN8, CXCL10
Column: DataSheet1.docx-2-Gene_symbol

Paper: PMC11666524
